Paper: PMC4391727
Source: Rummagene, which extracts columns of genes from supplementary tables. Genes are given as human symbols even where the study used another organism, and not in the table's order.

Column: 13075_2015_531_MOESM5_ESM.xlsx-Suppl_table_5A-2000-2013_Ingenuity_Systems_Inc_All_rights_reserved
Genes (1434): TP53, MOK, PRMT5, VAV1, SLPI, DNAJC15, CCR1, CD44, SUPT16H, TNPO3, RNF4, ID1, ARPC2, MYO1B, NFATC2, PLA2G7, FUCA2, HSPA5, INSR, PDE4DIP, CRP, ZUP1, CNR2, HMOX1, ARL8B, MMP12, HHEX, E2F4, MYL2, MARK3, MOG, CTSZ, PIN1, PPARG, LAMA5, MRPS18C, CIRBP, RNF103, PYGM, ANXA1, SNCG, HSPE1, MAD2L1, ACO2, MAP3K1, IL17A, KIT, CTSB, ADIPOR1, NAP1L5, TANK, LECT2, SLFN5, JUND, MME, UGCG, RLIM, PRKCB, TLR4, GPAM, LIX1L, CDC16, DPY19L1, GTF2A1, EDN1, CACNA1C, SLIT2, STAT5B, IL1R1, VCAN, WTAP, ATP1B2, BMPER, SELENOT, RBBP7, CTSH, CLMP, IFI16, KITLG, CD300C, SELPLG, PDPN, OMA1, JDP2, INHBA, RCN1, BDNF, PLSCR1, CD38, SLC19A1, MED1, UCP1, SLC35B1, MTREX, MAP4K5, SNX1, CAMKMT, NFE2L2, GMPS, APOA1, VDR, EDNRA, PPARGC1B, DDAH1, CD48, KLK3, DYSF, HSP90B1, MICOS10, MICOS13, TPM2, GOLGA7, IL6ST, CCL11, DMPK, RBBP8, SMARCA2, RABIF, IFNG, ACVR1, COL6A1, OSTC, IFITM1, CXCL9, LAMB1, OSM, TNNT1, GRK2, IL13RA2, SRSF9, ABRA, AFP, JAK1, HSP90AA1, KRT17, TBK1, CCL18, ATF2, TSPO, C6orf62, RETN, PTP4A1, MAP2K3, UBA5, TICAM1, FKBPL, ADRA1D, HBB, CPT1B, ERLEC1, MIF, S100A10, TLR7, PLEKHH3, DNAJB1, CCN1, VCAM1, LDLR, ITFG1, LGALS9, ADAMTS12, SCRG1, CCKBR, FABP3, SP3, SEMA3F, CCL13, RUNX1, FOXF1, TRPC3, P4HTM, TMOD1, ACTN2, PLP1, MMP14, LIPA, PTGES, FOXP1, NFKBIE, FGF19, CAP1, USP13, CKLF, DAB1, SLC39A14, SFTPD, KLF4, LGALS1, HLA-B, LEP, IRF4, PAX3, CIAO2B, SP7, C3, TPM3, PROC, SYVN1, TSHR, DNAH8, ZNF175, LIPE, AP1S2, UCP3, MAP2K6, ADORA2B, CMTM6, FASN, BHLHE41, IFIT3, IRF5, DCAF6, GPM6B, NEK8, TAOK2, IMPACT, ANO5, POGLUT2, GIP, RCSD1, STING1, PAF1, KLF15, KCNJ11, ABCC8, ACOX1, ANKRD42, IL19, LGALS3, EGF, EBP, OSBPL10, DTYMK, RELB, MMP2, POU2AF1, DPH3, NOL3, TXNL4B, DNAJB6, STK17A, RPL30, EPB41L3, LDB1, C1QA, TPPP3, NCK1, ERBB3, UXT, TNFRSF11A, JPH1, EPC1, TPGS2, CLIC5, POLR1H, CSF1, TGFBR2, HRG, ATP1A2, XPO6, CSF3R, NCOR2, PPIL2, PLOD2, IL15, MEOX2, MLEC, TMEM59, MS4A7, PPP4R2, LTA, SPTLC2, PNPLA2, TCEAL9, CXCL2, CAV3, CEBPB, HNRNPAB, TAF2, ABCB4, STAR, KISS1, IFNLR1, BST1, RBP1, SLN, GLI2, CXCL3, SCN4A, CCL20, KDM8, VPS29, ADSS1, VRK1, HADHB, SARNP, CX3CR1, TRADD, RET, EPAS1, RBM5, GLOD4, NTS, HIC1, F2, SNAI1, CD300LD, EBNA1BP2, LTBR, GNB1, PTK2, IKBKG, DDX42, SNRPD3, TBCA, PSEN2, HRH3, DDR1, PTAFR, ERN1, NDRG2, TLR2, IMPDH2, LRP2, TCEAL1, USP45, NR4A3, NCOA2, ABCA8, SEC61A1, COG3, HMGB1, TRAPPC4, MAP2K7, DCN, EXOC2, SERPINA12, PAK1, MEF2C, AHR, DNASE2, IL4R, CALR, IRX4, CACNG1, COX6A2, ANGPT1, RNF149, IRAK4, CORT, SRGN, STX5, ATP8A2, NRG1, SIM1, REXO2, NMD3, ITIH5, TIMM8A, SPINK1, KIF1C, MMP19, RBFOX3, APOBEC2, CPEB3, VAMP4, PARP2, IRF6, IL2RG, VGLL3, UCP2, SRSF7, TNC, MYH1, FGR, MPEG1, EFEMP2, NPY, MEDAG, DNAJC1, CCR5, MED21, RORA, FAM13A, GADD45A, NFATC1, SKIC8, HTT, KEAP1, CDC37L1, ATP7A, NOB1, ECRG4, TNNT3, PCBD2, HEXB, TNFAIP8, ELANE, BIRC5, TXNDC9, AP2M1, IFNL2, EIF3H, FPR2, SAR1B, PICALM, TNFRSF1B, LYN, CRIPTO, UBE2D1, CFI, EGR1, PIK3C2A, CD40LG, ATP6V1G1, NOS3, FUNDC2, RHOA, GATA4, HSF1, PHKA1, ZFP36, GLI1, TNIK, JAG2, IL36A, VEGFA, SFRP2, ATF1, MMP13, SPARC, APOC3, TMEM147, IL10, FBXO32, LPCAT2, PGK1, LTC4S, AMBP, S100A8, ACP5, NDUFB2, NPR1, STAC3, MEST, POLR2H, FILIP1, ATP6V1A, TSLP, MYD88, P4HB, FEM1C, SAMD9L, ABCA1, ERBB4, BRAF, RAB11A, MYLK4, GHRL, MYO1D, EFHD1, EZH2, AKT1, MAPT, S100A4, CSRP2, ATP6V1B2, HSD11B1, LGALS12, IGF1, SF3B4, GCG, SMO, YY1, C7, PF4, CMC1, MATK, CHI3L1, ATP6V0D2, MYOZ1, RPS15, SULF1, ING2, GH1, CTNNB1, PSAP, LMAN1, TNFAIP3, PTEN, LSM3, FOXP3, RPS15A, F3, TPT1, IL4, TNNC2, HDAC1, EXT1, TXLNB, VPS36, PITPNB, FMO2, PILRA, TGFBR1, SPPL2A, PRDX5, LIMCH1, MAGOH, DCLK1, TXN, IL17F, EIF4A1, PTX3, NR1H4, ANXA9, SRC, FANCC, UQCRH, RGS4, TBX5, RCAN1, CCL22, PSMB6, RTN2, LEPR, ACTA1, NDUFB5, NOTCH1, CCL3, MAP3K8, HP, MAPK11, EIF1AX, OPN3, GAST, NRAS, GSTP1, EPM2A, DEK, RAI14, XDH, KLF2, PNP, IKZF4, IGF1R, CAP2, NR3C2, NRAP, TEAD3, PLAA, TRIM24, EMCN, MYOM2, CAT, ELF2, IL3, NMRK2, CASQ2, HOXC6, TNF, IL2, JUN, CD82, MEF2A, LCP2, HFE, CLEC6A, SMTNL1, EBPL, PLAU, FES, ATIC, SSR4, FNBP1L, CASP4, MUC1, FGF13, ZFPM2, SF3B6, TGFB2, TEX55, IST1, CLEC7A, INPP5D, PMEPA1, GNGT2, PDGFB, NOP58, EAPP, B3GNT2, HDAC6, SORD, MREG, DNAJB9, DDIT3, NRIP1, PLN, CACNA1S, TMEM168, ARPP19, IFNGR1, IRF7, PDIA4, PDCD10, MEF2D, ADGRE1, IL11RA, IL32, B2M, SIGIRR, ST14, FOLR1, MYH2, FOLR2, ANKRD40, PYCARD, HSPB6, EEF1B2, TLR9, OPTN, PIK3CG, MLYCD, IMP3, CA11, FOXL2, TNFSF11, RGS2, TAF4, RPL18, ESR2, SLC26A2, MYPN, WDR75, MYBBP1A, TNFSF12, AIM2, ABL2, ANGPTL1, C2, VBP1, EMC9, IL13, B4GALT1, IRF8, CA13, SLITRK6, PPP3CA, ZFC3H1, GIMAP6, KIF11, SLC25A4, SMAD3, TFF3, CILP, VTN, SRFBP1, IGSF10, ITGAM, RPS27L, FGF7, NR3C1, BCAP31, KLHL24, SSU72, NPR3, PDIA6, LGMN, CD8A, MRPS21, IDH1, CTPS1, MXRA8, LIF, ABCG1, TWF1, MERTK, LMOD3, CD40, CSNK2A2, IL1R2, BMP2, IL26, GPR65, BMP7, SCARB1, CRKL, TRAF6, SEMA7A, PTPN12, SPP1, THBS4, SMURF2, TGFA, COL4A3, KATNBL1, CHL1, EPO, EBF1, PRKAA2, NASP, EEF1A2, MSC, HOXA9, MAGT1, CPNE3, ATP13A3, FABP7, TET2, TMEM176A, SCD, POR, ITM2A, GAB2, PRKCD, PRNP, CXCL13, MAPK8, FCER1G, ATOX1, PLAUR, TAF1D, MYBPC1, IFNB1, SMARCA4, KCNJ15, MAPK1, CTSK, SEL1L, AKR1B10, MYBPC2, SKAP2, BPIFA1, HEYL, RGS1, STK39, CYRIB, LSM1, TNFRSF14, FKBP8, CABIN1, RPS3A, CXCR4, CD53, JUNB, MYH4, PSEN1, NR1H2, SNX5, APLF, ATP6V0D1, SERPINA1, NAA38, RXRG, NFKB2, GPX1, NLGN3, SVEP1, PTH, MTOR, PTBP3, NFKB1, PTCH1, ITGA11, ADH5, FAM3B, CKM, PLIN1, BTF3, UGDH, TIMM10, WASHC3, ICAM1, MINDY2, ETS1, ADH1C, CCL2, MYOC, AMMECR1, PON1, CXCL6, RC3H1, FN1, NPPA, CREG1, MARCO, LPL, DUSP10, OLR1, MBP, TAGLN2, SDCBP, LCP1, ARL6IP5, HSPD1, IKBKE, CNPY2, MAPK9, SNRPG, ACP2, NEXN, MSR1, ANXA2, RAB1A, SMYD1, GNAI2, PRKAG3, TNNI2, CASP8, CTSD, TMEM38A, SMOC1, P2RX4, TMEM39A, SH3BGR, FYB1, ANGPT2, TRAF3IP2, SPI1, GMFB, MAP2K1, FOS, CYB5R2, RASSF5, TGFBI, DIO2, S1PR3, LGALS3BP, TPPP2, MARCKSL1, MET, TEAD1, VMP1, GNB2, PGAM2, NPC1, CEBPE, PLCD4, FGF10, PSMB1, CDKN2A, CMKLR1, TGM2, IGSF6, NEK6, CLIC1, MS4A6A, NDUFB6, PGR, EEF1E1, FGFR2, RAPGEF3, GMPR2, MTTP, CAMP, G2E3, DPP4, VAMP2, PLAC8, RPL8, RPS11, EDRF1, PRL, CHODL, ITGB3, FOSB, GNMT, MSTN, DAG1, LSM2, MTPN, CD3G, RPL3L, CKB, SERPINA4, PTPN3, MYOCD, ELF3, PARP1, ACBD4, EIF2AK1, CHAD, HOXA10, BSCL2, HDAC4, CFTR, FAR1, IRF1, MEFV, HAND2, IFITM2, THBD, HOXC9, SUPT4H1, PYGB, CEBPA, FOXO1, SYNM, TCEA3, RYR1, NKX3-1, IL18, MRTFA, FGF1, GNA15, NFATC4, ADM, SLFN13, CLEC4A, CZIB, CROT, HSPB8, SELP, PECAM1, CYP1B1, MYH6, TNFRSF10A, C3AR1, ELF4, SNCA, MAPKAPK2, C1QTNF9, EP300, SRI, FOXO3, ZNF761, MACIR, AGER, PTGS2, LIPG, JAK2, ADRA1A, CDK18, MMP3, TM4SF1, PSMB5, ACSL4, AGTR2, HDAC5, CDH5, SPTSSA, TNFRSF1A, PAPPA, ASB2, NLRC4, CSGALNACT1, BID, RXRB, PLXDC2, ORAI1, PPARD, PHKG1, STAT3, ARPC5, APLNR, ARF6, COPZ2, TBX21, ALOX5, PRKCA, CR1L, IL1RN, IL1RAP, IL9, CACNA1A, C5, VLDLR, ZNF771, TLR3, BZW1, RPRD1A, NLRP12, LMO7, OBSCN, CLEC4D, IGFBP3, MAML2, TGS1, TMCO1, P2RX7, DOCK8, RPA3, LOXL3, TAF4B, IL6R, GSK3B, PPP4R3B, LAMA2, DUSP16, TYROBP, CSF3, KRAS, XBP1, COL2A1, IFRD1, GAPDH, CLCN5, NENF, CCT5, SOCS1, LEMD3, FOSL1, ADA, CHSY1, C9, IL37, TCAP, NFKBIA, FCGR3A, VWA5A, SSR2, NCKAP1L, MUC15, ADRA1B, GMFG, FOXC2, RNF19B, CHUK, LTB4R, NQO1, SAP30, DAPK2, SAMSN1, IL5, NR4A1, AGT, NHP2, AMPD1, LTK, GTF2B, CLEC11A, TLR1, SSRP1, APP, IKBKB, MED28, MYH7, UBE2W, NNAT, CEP83, HOXC11, SAP18, TIRAP, MLLT11, SOD1, ENPP1, KLHL38, MLF1, TYK2, CETN3, ACTN1, IFNA2, SLFN12L, OARD1, TAB1, C6, CSF2, CLEC3A, PDCD6, HIF1A, MB, PDZK1, PTGFR, SGCG, ATP6V0E1, BCHE, KNG1, KDM7A, USF1, RGS10, TIMP4, TIMP1, OXT, TNFRSF12A, MINDY3, SOAT1, MTX2, IFNAR1, CA3, UBE2A, CYTL1, TFCP2, MYADM, CCL21, WNT3A, IL17RA, ARHGAP21, THRB, LBP, HAS2, SELENBP1, POU2F1, FZD9, SPON1, GTF2H5, CMYA5, SCN4B, TACO1, RXRA, TOMM70, SNTB2, CTSC, FSCN1, SMARCD3, COPB1, RPL14, PRKD1, SRP9, AGBL1, PDK2, FAP, HNF4A, XIRP2, SNRNP40, AKIP1, MCTP1, EMC8, PCDHB16, IRF3, ADAM23, NCBP3, SPHK1, CFB, ERBB2, ADRB3, CCR2, GSN, ALOX5AP, CYB5A, M6PR, PRMT9, DES, RTP4, NDFIP1, ANO6, BAX, ADAM17, SLC25A12, MAN2A1, STT3A, ARRDC3, MAP3K7, CD28, FGF2, NPM1, MAPK14, SLC2A4, ARNT2, SASH1, APOBEC1, PPARA, TNFSF14, PPARGC1A, HOXB13, MT1H, SRF, NFIC, FBXO28, RLN1, TAF7L, CLCN1, BMP10, SIRT1, SLC39A1, ATP2A1, NUS1, CAMK2G, CBFB, PARP8, CD27, SCGB3A2, INSIG1, CHRAC1, ATXN7L3B, CYP27B1, ZCCHC17, ENO1, SCN1B, STAT4, RAF1, UCN, UTS2R, SRL, ID3, CSF2RB, ABI1, FCGR1A, SHISA5, PTMA, HSD17B10, RAC1, MAP3K9, NPC2, SMAD4, CUEDC1, ADAM9, HEXA, RPS25, EGFR, SNAP23, PPIB, CHMP2A, BMP2K, PSMD10, ANPEP, SLC25A5, PDGFRL, CCL5, PARP9, TNFSF10, CRIPT, CRTAP, IRX3, IL6, GPR137B, MFAP5, INHBB, NFKBIB, BGN, SP1, ASB5, WNT11, GTPBP8, IRS1, ETS2, STK17B, IFI44, GPX8, TEAD4, TERT, PSMD14, ESRRA, SOD2, XIRP1, CD36, RELA, CLU, BMP6, C19orf53, FMNL2, PROM1, GOLGA4, IBSP, PFDN5, CTSS, PIM3, APOE, CSF2RA, SELL, PGF, GPER1, METTL4, RCN3, CXCL8, CLEC4E, NR4A2, DMD, ARHGAP20, ESR1, CYTH4, HPSE, EGLN3, NIPSNAP2, CASQ1, NTAQ1, FYRD1, ADIPOQ, EMB, PTPRJ, RBPJ, GSTM5, ARF4, VCPKMT, KLHL41, BAK1, AK2, GOLM1, RPS10-NUDT3, ADAMTS5, SFTPC, PPIP5K2, CNIH4, RDH10, HTR2B, HSPB1, MYOD1, STAT6, RUNX2, PSTPIP1, TSC22D1, HGF, NACC1, LAMTOR5, TMOD4, CXCL12, HRC, PGAP1, RPS9, EDEM1, C5AR1, S100A9, FARSB, AATF, MYC, CAMK2D, IL1A, BMPR2, CSK, CTF1, NSFL1C, HRAS, TNNI3, GNG10, SAA1, MMP9, RAC2, SLC16A1, PPP1R11, IFIT1B, SYK, ALDH1A2, PFKM, IL1B, LPGAT1, PRCP, FOXA2, ROCK1, GCSH, NOS2, STAT1, THRA, MRTFB, AGPAT2, RILPL1, BLOC1S5, OGA, ALG5, ST13, PSMB3, OAZ2, AGL, PLAT, STAT5A, ZNF281, CAPN3, FCHSD2, TMBIM6, PRXL2A, SOST, EIF1B, ZEB2, LILRB3, TMEM47, DNAJC18, ALDOA, CD14, TRDN, TREM1, LTF, TNFRSF18, COL1A1, FKBP7, ACLY, ZNF23, CIAO2A, CEBPD, CD200, CRABP2, TNNT2, SCG3, RIGI, FOXA1, PFN1, SCFD1, ART1, LUM, TSPAN6, YPEL5, CYP7B1, CRELD2, CKMT2, CISH, SMAD7, CARM1, SFRP1, COL12A1, PON3, MYCN, NT5E, CD74, RIOK3, RARRES2, NDUFB9, EPHA2, LTB, PRSS35, CREBBP, TXN2, CDC123, PTPA, GBA1, PKIA, CAPN6, IGL, ETNPPL, ERAS, TNPO1, CORO1C, OLFM4, SUMO1, PTPRE, SLC35A1, IFNL1, FA2H, BIRC3, L3MBTL1, TMEM50B, TRIM72, AXL, SBDS, FBXL5, FAS, IL17D, AP4S1, MYOT, UMPS, RPS6KA3, RLN2, DUSP1, TGFB1, RAP2A, SOX15, TRPV4, IL33

Column: 13075_2015_531_MOESM5_ESM.xlsx-Suppl_table_5B-2000-2013_Ingenuity_Systems_Inc_All_rights_reserved
Genes (1164): RNF103, IL1RN, PNP, TAF10, WNT3A, PSMB5, UXT, COMMD1, FAS, TAF1D, FUCA2, RET, SELENBP1, MMP2, CLEC4D, MAP3K1, NAA38, ASB2, MLF1, RBM5, IL18, CKLF, VAV1, PAX6, HDAC6, MB, ERAP1, ST13, BSG, THRAP3, EEF1E1, BRD2, DNAJC15, IFITM2, MAP2K1, MMP15, TNFAIP3, MAP2K7, KMT5A, PTH, RBPJ, YWHAZ, KLF15, ZBED4, DNAJB6, MCTP1, CBFB, POLR2C, MAP3K9, PICALM, MAP2K3, PPP4R2, ARL6IP6, EIF3H, RAB1A, LGALS3BP, COX6A2, CMYA5, MSTN, AKT1, TNF, MET, ASB9, PLCB1, TMEM263, SEPTIN7, CAMK2D, CEP83, TAF9B, PCNP, CEBPB, IL1A, MTF2, HTR1A, S100A12, RPS3A, KCNJ11, GPR137B, SNAI1, UGDH, HDAC5, RTP4, SLC19A1, MRPS21, GHRL, ERBB4, FGF2, SRPRA, DDR1, LY96, GDNF, FOLR1, ESR2, DSPP, ATP6V1B2, RASSF5, WWOX, MEMO1, HTR2B, KDM5A, CRABP2, MYOG, NFKBIA, SF3B6, BMP2, MATR3, PLN, MYLK4, USP19, LYN, OR51E2, FKBP14, IL6R, CHUK, MMP14, EBPL, ABCC9, PLAC8, FANCF, PPARGC1A, LGALS1, PLGRKT, PPP1R11, PON3, KLF2, JPH1, GTF2E2, LRRC20, SDCBP, HMGB1, SNX4, UBA3, SELENOF, GLOD4, TRIM32, ENPP1, LANCL2, MINDY1, GMFG, NOG, CASP4, DCLK1, GPBP1, PELO, FAT4, FLNC, TMEM59, DNASE2, ERBB3, DNAJC21, PTX3, ABI1, TNFSF12, GNAI2, RXRG, DKK2, MORC3, IRF7, RSPO2, CLEC6A, MYC, HJV, SCN4B, ABCD2, CD163, POMC, BSCL2, CTHRC1, MYH8, TNFAIP8, SOD1, SNCG, ECRG4, ADM, CTSH, TOMM70, HSD17B10, IL1B, IL4, STAT4, ADSS1, ACTN3, GAPDH, CCR2, LARP7, PSMD14, MDK, SLC35B1, RPL14, BZW1, SOX8, SERPINA12, IFNA2, PMF1, NUP62CL, PCBD2, LYRM4, ADRA1A, EGFR, GLIS2, PRKCA, TPPP3, EIF1AX, COG3, ZFP57, WLS, UXS1, TIMP1, SNX7, ACSL4, CDH1, MAPK6, CAPN6, MED1, RLN2, NDFIP1, TET2, ARRDC3, FILIP1, TGFB1, SIX2, SENP6, FGF1, EIF4A1, MMP26, SRF, HPGD, NOS1, SMO, IMPDH2, DAPK2, TRAF2, AGT, ENTR1, ALDOA, JDP2, ESRRA, THAP7, NCR2, SPPL2A, H1-6, FMOD, USP13, MS4A7, MYBBP1A, FKBP7, VMP1, TAF11, TXLNB, LMX1B, H1-4, SMARCAD1, HSP90B1, MED28, CD53, HEXB, UBC, NT5E, STK17B, KIT, SNTB2, NREP, RTN2, ATP7A, STX4, MMP19, RNF14, PIK3CG, PSMA1, VEGFA, TSPAN6, KLK3, CD44, ATP6V0E1, ROCK1, CGREF1, LSP1, ATF3, CYP1B1, IFRD1, ID1, RPL18, TFEC, RETN, FOXA1, EAPP, ZNF197, NUS1, AMMECR1, CTSK, HNF4A, ZBTB20, FN1, CCR1, MPHOSPH10, TCEAL1, POSTN, CCDC28B, SKIC8, CDKN1A, CHRNB1, AP2S1, MKNK2, IL13, RGS4, POGLUT2, FBN1, ATP6V0D2, GSN, MME, CLEC11A, IFNAR1, CEP192, MMP3, IL13RA2, RPA3, TFF3, NR1H4, MAP4, RGS5, MAP4K5, EGF, RIOK3, MAPK8, SLIT2, TXN2, SARNP, CR1L, TACC2, THBS4, SENP5, KATNBL1, ARHGAP20, NR4A2, APOC3, SRI, NDUFB6, RDH10, KAT5, MMP24, SH2B3, PILRA, DNAJC18, MAPK9, TLR9, KCNJ14, RAPGEF3, ADRA1B, IFNG, SP1, LSM3, ALPK3, CITED4, CDC123, TFRC, OGN, CCKBR, EMCN, DNAJB1, ITM2A, BIRC3, GLI2, MEX3C, IL6, NSFL1C, ABCB4, RBP7, HOXC9, RRS1, MINDY2, TXLNA, MT-ND2, SNAP23, CREG1, SAT1, FBXO32, PAK1, IMPACT, FYRD1, CLEC4A, SMAD3, HRAS, IST1, COPB1, PDGFRL, NCK1, DCAF13, UQCRH, SCFD1, HMOX2, SORD, ADH5, XBP1, IGF2, PYGM, CPT1B, CKB, ORAI1, RPL36AL, EYA4, CAMK2G, STAT6, WWTR1, ACVR1, NRG1, RHOJ, ADAMTS12, FOXP1, MEOX2, ATXN7L3B, ERBB2, STAT3, PPP2R5B, YY1, LPA, TRAF3IP2, INTS13, ACO2, IL17F, FYB1, GTF2H5, TIA1, FGF10, IGF2BP1, HADHB, TLR3, CHAD, S100A4, FANCG, RLIM, TEAD3, S1PR3, TAF4B, FABP3, FMO2, PLXDC2, OSM, MPEG1, RELA, MTPN, LEP, NDUFC2, P4HTM, TIMP4, CMTM6, RAC1, ANGPTL1, TRIM72, EBNA1BP2, TAF2, SAMD9L, POLR2K, NQO1, FGF19, HOXA5, RAC2, GTF2B, COG4, NF1, LTB4R, FBXO28, RIN2, MYOT, ANGPT1, ATP8A2, RGS2, ABRA, COL1A1, CSF1, PPARG, P2RX4, ZNF175, FBXL5, MTREX, POLR1H, PSMD10, SNRPB2, CTDSP1, AHCTF1, SMAD7, PRX, IGF1, LRRC17, ACKR1, ELF2, THOC2, MYOD1, KITLG, CERS2, BMP2K, DTYMK, MLEC, TP53, RBM12B, FUNDC2, IGSF10, ATP6V1A, OLR1, TRIM63, HP, CACNA1S, OMD, PSMB6, ING2, ADORA1, RAMP1, KCNJ10, CCN2, PIN1, MRPL18, GPX8, ADA, ERG, TRPS1, S100A10, GTF2A1, INHBB, HOXC11, ALDH1A2, ADAMTS1, PPP3CA, IKBKG, EDEM3, IL19, NFS1, SLC39A1, CREB3, AHCY, DIO2, ARL6IP5, LEPR, TOB2, ANK2, ABCA8, CETN3, NOS2, RPS6KA3, CSF3, AGER, RPRD1A, CCNDBP1, ADAMTS5, MSR1, EIF4A2, KLHDC2, ADORA2A, PARP9, ZNF460, HSP90AA1, TBCA, PPP4R3B, APOE, PGAP1, ATP6AP2, RPS10-NUDT3, HSF1, CASP12, MAPT, DDX42, SEC24C, KCNJ4, GMFB, PTK2, LUM, IL17A, IFIT3, CLEC3A, XIRP1, TPT1, H2BC13, ID3, TNFRSF14, PROC, RCAN1, TFEB, ZNG1A, COPZ2, TSN, NPL, L3MBTL1, TMOD1, C3AR1, SRC, CD40LG, THUMPD3, NDUFB9, FOXF1, CCL2, DBP, LGALS12, CDC42BPB, TNFSF10, VGLL3, NOCT, USF1, PGF, LDLR, SCG3, INTS12, IRX4, ABL2, IL10, CTNNB1, MOCS2, SERPINA4, NPR1, GSK3B, OARD1, MRC1, BMPER, SCARB1, TMEM38A, PAIP2, RPS19, BCAP31, KDM8, MYH7, EPM2A, NTF3, HOXA9, CTSZ, MYH2, BRAF, AKR1B10, MYF6, MYADM, MYH9, PIK3C2A, NEK1, SPON2, TAF7L, CAPN3, EFNA2, HGF, NFKBIB, EGLN3, SFTPD, TMEM87B, FANCE, SEPTIN10, MITF, STK39, ACO1, EDIL3, PLAA, MIF, ITGA11, CYP2J2, COL12A1, ZFP36, NDUFB2, FANCL, SUPT4H1, ACTN1, LCP1, IL17RA, ITFG1, PCDHGC3, IFI30, EIF1B, BMP6, ASGR1, DUSP16, SLPI, TYROBP, RLN1, FNBP1L, EPN1, SNRPG, SRL, PFDN5, SNX5, TIMM8A, ITGB3, MYD88, CALCRL, OBSCN, DYSF, PSEN2, CYB5A, SF3B4, WNT11, VCAN, FKBP11, RPL8, CREBBP, UBE2D1, DNAJB9, EGLN1, NUMB, TBX21, BCHE, MYH6, VCAM1, RABIF, SDC2, GLI1, IMP3, AP2M1, PTPN12, PDGFB, MICOS10, DPP4, S100A9, TRD, G2E3, STAC3, INSR, ELF3, GSTK1, PPARGC1B, APLNR, MYO1B, VPS29, P2RY6, SFRP2, TXNL4B, CCL13, GCSH, TNC, ANGPT2, FMNL2, PAX3, ORC2, ETS1, PSEN1, ERLEC1, NOTCH3, ARPP19, NR3C2, CETN2, MAPK1, PPP2R2A, CRIPTO, DDI2, PSAP, MYCN, CD84, POU2AF1, BHLHE41, PMEPA1, HLA-C, LMX1A, MICOS13, SAP18, THOC7, RXRA, RAMP2, RAB11A, PGRMC1, TGFBR1, MT-ND1, PPARD, DMD, CA11, UBA1, DUSP1, MMP9, PLEK, SLC39A14, TXLNG, UMPS, RUNX2, MMP12, CD74, CLIC1, NR4A1, TRPV4, HPSE, DPH3, RYR1, FAM3B, PRDX5, MGP, ZNF354C, ZCCHC17, TAB1, NME2, BID, PPP1R2, HMOX1, C7, PHEX, LSM2, TJP1, DES, CACNA1C, TNFRSF1A, ADAM10, SP3, MED21, CROT, EEF1A2, LMAN1, SCGB3A2, PLAUR, NPPA, ATP1B2, MFAP5, SF3B5, TGFA, ALG5, ALOX5, EXT1, IFI44, PTEN, SMPD3, PVALB, TSPAN5, SP7, IGFBP3, ANGPTL7, NECTIN2, BIRC2, SPP1, PTGS2, CAV3, TNK2, FGF13, INHBA, PI4K2A, MTERF1, PRSS35, NRAP, SENP7, KLHL24, CD82, NENF, FCER1G, PLOD2, ATP1A2, HOPX, ANKRD12, CASP7, TNPO1, MARCKSL1, NDUFB5, IREB2, PTP4A1, TP73, EPO, C5AR1, COL6A1, CCL24, RPN2, CORIN, LAMA2, ATP2A1, FOS, MC1R, RAI14, ELANE, IRF3, UBE2A, MTPAP, MEOX1, RBBP7, ZMYM5, MAGOHB, HTT, ATP6V1B1, BTC, SSR2, FRK, IFNB1, MRTFA, TLR2, PPIP5K2, ADIPOQ, SMARCA1, DNAH8, FGFR1, IGFALS, PARP8, CNIH4, CRTAP, KIF1C, MIX23, TCEA1, LPL, IBSP, NFKBIE, DDAH1, PAK6, CNPY2, SRSF7, PLP1, CSTB, GPAM, ANXA1, WSB1, MS4A6A, TRPC6, CNR1, SLC9B2, ATP6V1G1, CISD1, MAP2K6, TXN, CACNG1, FKBP8, ALKBH8, NPR3, MOG, STAT1, IL5, RUNX1, SELE, KLRC2, LEPROT, CD151, PPARA, JUNB, NFATC4, PTHLH, TIAL1, GSTP1, GNGT2, ESR1, RBM15, ADAMTSL4, NELFA, JUND, AIM2, FAP, LPXN, TRIM5, TGFBR2, PTGES, IL15, TBC1D15, GIMAP6, TM4SF1, MREG, BTF3, CIAO2A, H1-1, NRIP1, NEXN, PRCP, TFCP2, ETS2, BCAS2, SSU72, CXCL8, HES1, HSPB6, REXO2, CRIPT, VBP1, PDCD6, MBP, RASGRF1, SLITRK6, PLAU, CAP2, HLA-B, RCSD1, SMURF2, BAX, ENO1, LEMD3, RPL30, CDKN2C, PRL, NMRK2, ATOX1, CAT, MRPS18C, TRIM24, ATN1, RCN1, RPS25, CZIB, FABP7, CD27, EEF1B2, ATP6V0D1, PRKCD, AGL, MEF2C, ITPRID2, TMEM50B, KRT17, NOX4, DCSTAMP, MUC15, HRG, TGM2, WTAP, HBB, MEST, MLLT11, WASHC3, PTS, STT3A, IKBKB, SSBP1, PIK3R3, SEC61A1, UBA5, IGF1R, CSRP2, TNFRSF1B, PTPN3, RHOA, CTSS, PGR, MAP3K7, HACD1, DERL2, PFKM, SMARCD3, SART3, NDRG2, TRADD, IKZF4, KISS1, SNCA, ACP5, MIA, HNRNPAB, GLO1, CYTL1, TSHZ3, CDC16, PNPLA2, ZDHHC20, SSR4, TAF4, PDK2, ARF4, SGCG, PRPF38A, SOCS1, SERPINA1, STX1A, MINDY3, JUN, ARL8B, TCEAL9, CHMP2A, NFKB1, PPP1R3A, RBBP8, FHL3, MMP13, MYO1D, MYPN, MMP17, SCN1B, RBP1, ARPC2, SEMA3F, SPR, FEN1, GPM6B, PCDHB16, KRAS, NAP1L5, CLIC5, PRKAG3, FHL2, HEXA, GBA1, KEAP1, EDN1, ARMC9, GOLGA7, SNRPD3, FGF7, CCL18, RPS11, PLCD4, VAMP4, APP, PAK4, TCEA2, CAP1, POLR2H, SMARCA4, CARHSP1, GAST, SSRP1, FPR2, NOS3, ST14, RNF19B, FERD3L, MAN2A1, NPY, M6PR, GMPR2, ANXA6, FAR1, ABCB7, ANKH, EMB, SNTA1, BGN, HFE, SCN4A, SPI1, THG1L, E2F1, CSF2, MARK3, ISOC2, GPR65, ZWINT, POLR2F, XDH, TLR4, GNA15, FIBIN, IKBKE, VCPKMT, SIN3A, EPHA2, HOOK3, PTN, PEG3, COG8, NNAT, HAPLN1, HIF1A, S100A8, SUB1, CTSB, NFE2L2, CCT5, GTPBP8, NPM1, HSPE1, EPB41L3, KCNJ12, CXCL12, MAGOH, LTC4S, HAS2, SAP30, RNF138, KAT6A, SPTSSA, AP1S2, CCL5, TNNT2, DOLPP1, APOBEC1, GADD45B, DR1, GNG10, MAPK11, PDCD10, MATN2, HOXC6, CA13, CEBPA, PHKG1, CCR5, F10, PSMB1, GMPS, SPARC
